Paper: PMC7772527
Gene lists read by software from the paper's tables and supplementary files (Rummagene). Names were converted to human gene symbols, whatever the organism studied; row order is not kept.

Column: CNR2-5-e1236-s001.xlsx-STable_1-GeneSymbol
Caption: were analyzed with the EdgeR pipeline in RStudio (v1.0.143) with implemented R (v3.6.0) (Table **S1**)  Table S1Table S2  Click here for additional data file
Genes (64): ADRB2 AMOTL2 ANGPTL4 ARNT2 ARRDC3 ASPM CA9 CCL20 CCN1 CEMIP CLEC2B CXCL1 CXCL3 CXCL8 DKK1 DUSP1 EGR1 FAM89A FLRT3 FOS FOSB HAS3 HNRNPU ICAM1 IFIT3 IL32 IL6 JUNB LHFPL5 LTB MGAM MT-ATP6 MT-ATP8 MT-CO1 MT-CO2 MT-CO3 MT-CYB MT-ND1 MT-ND2 MT-ND3 MT-ND4 MT-ND4L MT-ND5 NBPF15 NDRG1 NFKB2 NLRP10 NME2 NUAK2 OLR1 PDLIM1 PFDN4 POPDC2 PTGS2 RGS17 SERPINE1 TFPI2 TGM2 TMEM121B TMEM139 TMEM52B TNF TSPAN2 ZNF618
